Paper: PMC7807455
Gene lists read by software from the paper's tables and supplementary files (Rummagene). Names were converted to human gene symbols, whatever the organism studied; row order is not kept.

Column: 12957_2020_Article_2116.nxml--Symbol
Caption: an optimized prognostic gene signature was identified using the Cox-PH model, which consisted of 1**2**  The list of the differentially expressed genes in the optimized prognostic gene signature was identified by the Cox-proportional hazards (Cox-PH) modelHRADORA3CPA3CPMEDN3FCRL2MFNGNAT1PCSK5PPARGC1APRRX2TNFRSF17WDR78
Genes (13): ADORA3, CPA3, CPM, DNAI4, EDN3, FCRL2, HR, MFNG, NAT1, PCSK5, PPARGC1A, PRRX2, TNFRSF17

Column: 12957_2020_2116_MOESM2_ESM.docx-0-Gene
Caption: were identified in the TCGA training dataset. The multivariate Cox regression analysis showed that **1**  Additional file 2: Table S1. The list of the prognosis-associated differentially expressed genes across the three datasets (TCGA, GSE44861, and GSE44076) using the Cox regression analysis
Genes (84): A4GALT, ADORA3, AFF3, AKAP5, ALDH1A3, AOC3, ARL4C, ASPA, ATP1B2, BEST2, BMP5, C7, CA2, CA4, CBX7, CCDC68, CD177, CD72, CLCA1, CLCA4, CLDN8, CNNM2, COMP, CPA3, CPM, DNAI4, DNASE1L3, EDN3, FAS, FCGBP, FCRL2, FEV, FLT1, FN1, GPRASP1, GUCA2A, GUCA2B, HSD17B14, KCNJ8, LAG3, LGALS2, LRRC19, MFNG, MS4A12, MYOM1, NAT1, NAT2, NLRP1, NOTCH3, NOTCH4, NOX4, NR3C2, NUAK1, PCSK2, PCSK5, PLCG2, POU3F4, PPARGC1A, PRRX2, PTPN14, RASGRP2, RASGRP3, RUNX3, SCGB2A1, SEMA3E, SERPINE1, SIGLEC1, SLC4A4, SMPDL3A, SP140, SPHK1, SPOCK1, SPP1, SRPX, STAB1, SULT1B1, TEX11, TGFB3, TNFRSF17, TPSG1, TRPV4, UGT2A3, XDH, ZG16
